Gene lists read by software from the paper's tables and supplementary files (Rummagene). Names were converted to human gene symbols, whatever the organism studied; row order is not kept.

Genes (58): ADRA1A, TH, EDNRA, GABRG2, AOC3, PDE5A, CACNB1, CACNB3, KCNH2, AGTR1, ADRA1B, GABRA5, PTGIR, PTGER1, SLC12A5, GABRD, ADRB2, GABRA6, CA1, CACNA1I, KCNJ1, SCNN1D, ACE, CACNB2, NR3C2, PPARG, GABRB1, CACNA1H, GABRB2, CACNA1D, ADRB1, GABRB3, CPT1A, ADRA2B, GABRG1, CA2, SCNN1B, KCNJ11, ADRA2A, CACNG1, SCNN1G, REN, CACNA1C, ADRB3, SLC12A2, GABRP, GABRA2, CACNA1G, NPR1, ADRA1D, CACNA2D2, NISCH, SLC12A1, CPT2, CACNB4, KCNMA1, CACNA2D1, GABRG3
Column: tvst-11-10-32_s001.xlsx-Supplemental_Table_1-Unnamed_1
Caption: and used a Genotype-Tissue Expression project to map SNP instruments to each protein target (**Supplementary Table S1**)  Supplement 1

Paper: PMC9587511
